Paper: PMC9903700 (part 1 of 4)
Source: Rummagene, which extracts columns of genes from supplementary tables. Genes are given as human symbols even where the study used another organism, and not in the table's order.

Column: main.nxml--Subpopulation; mmc7.xlsx-Table_S9-clusterA; mmc7.xlsx-Table_S9-clusterB
Caption: The mean ± SD of eQTL identified per cell subpopulation was 202 ± 120 (**Table 2**)  Summary of lead cis-eQTL per subpopulationRPC1RPC2RPC3RPC4RPC5RPC6RPC7RPC8RPC9RPC10RPC11RPC12RPC13RPC14RPC15RGC1RGC2RGC3InterneuronsPhotoreceptorsRPELens
Genes (13): ARHGAP4 CRCP POLR2F POLR3A POLR3B POLR3C POLR3D POLR3E POLR3F POLR3G POLR3H POLR3K RPE

Column: mmc6.xlsx-RGC1-Gene
Caption: expressed in at least 30% of tested donors (Table 1; for full results, see **Table S8**)  Table S8. Lead cis-eQTLs and genotype-disease status interactions from all subpopulations, related to Table 1cis-eQTLs were mapped using an additive linear model as implemented via MatrixEQTL. Lead cis-eQTLs were selected based on significance (FDR < 0.05), expression in >30% of donors and lowest FDR value. Lead cis-eQTLs were then tested for significance of genotype-disease interactions
Genes (287): ABHD10 ACKR3 ADA2 ADAMTS9 AGAP3 AKR1C1 ANAPC13 ANKFY1 ANKRD37 AP1AR APOL1 APOL2 ARHGEF12 ARL16 ARL17B ASIC2 ATP5ME BACC1 BLVRA BRD2 BTBD8 BTBD9 BTG3 C2CD2 C5 CANT1 CBX2 CCZ1 CCZ1B CD59 CD72 CDKAL1 CDKN2B CEP135 CFAP69 CHLSN CLSTN3 CNOT6L COMMD10 COX11 CREB3L2 CRIPT CRTAC1 CSK CYB5D2 CYP2D6 CYSRT1 DAZAP2 DDX42 DERL2 DGKB DGUOK DIRAS2 DMRTA1 DNAJA1 DNAJC15 DPM2 DYNC1I1 DYNC2I2 E2F3 ECE1 EFL1 EGFL7 EIF5A EME1 ESPN ESR2 EXOC3 EXOC8 EYA3 FAM120AOS FAM149A FAM168B FAM184B FAM89A FLII FOXK2 FRA10AC1 G3BP2 GATC GATM GGA3 GLRX GNA12 GNPTG GPR150 GPR171 GPRC5C GSTP1 H1-0 HDAC5 HELZ HGS HLA-A HLA-B HLA-DMA HLA-DRB1 HOXA1 HPF1 HSD17B12 HSPA1B IAPP IFI35 IGFBPL1 IL18BP ILK IQGAP1 ITGB3BP JMJD7-PLA2G4B KAZALD1 KCNIP4 KIAA0513 KNL1 KNOP1 KSR1 KYAT3 LAMB1 LFNG LIAT1 LRAT LRRC37A LRRC37A2 LTAP1 LY6G5C MAN2C1 MAP2K6 MARK3 METTL1 MGMT MGST3 MINAR1 MIX23 MMP24OS MOK MPHOSPH6 MPP3 MRPL39 MSI2 MTHFS MYF6 NAPRT NCKAP5 NDUFAF8 NEK3 NEU3 NF1 NFIB NKD2 NOMO1 NPIPB2 NPLOC4 NPTX1 NQO2 NR1H3 NR3C2 NRARP NRG4 NUDT14 NUP85 NXN NXPH1 PCOLCE2 PCSK6 PDZD8 PILRB PIPOX PLD2 POMZP3 PPIL3 PPP1R17 PPP2R2C PPT1 PSMD12 PTGES PTPRD PXK QSOX2 RAB11FIP4 RALGPS1 RAPGEF2 RASA4B RASD1 RBFOX3 RBM23 RD3 RHBDF2 RNF168 RPL12 RPS10 RPS26 RTL10 SAPCD2 SAR1A SARDH SCRN2 SEPTIN2 SERHL2 SERPINF1 SGCA SGSH SHPK SIRAL2 SIRT7 SLC25A1 SLC25A27 SLC25A51 SLC43A3 SLC50A1 SLX9 SMDT1 SNAP29 SNAPC3 SNU13 SNX25 SOCS3 SOX13 SPA17 SPATA20 SPNS2 SPP1 SPSB1 SPSB2 SRA1 SREBF1 SRP68 SRR SRSF10 STK32B STKLD1 STXBP5L SURF1 SYCE1L SYT13 SYT2 TAX1BP3 TCAP TEKT2 TEN1 TENT4A THG1L THNSL2 TIMM10 TIMP2 TLE4 TLK1 TMBIM1 TMEM106A TMEM106C TMEM179B TMEM44 TMEM80 TMEM9 TRIM21 TRIM23 TRIM68 TSPAN2 TSTD1 TTC32 TTF2 TTLL6 TUBGCP4 TULP4 UBA6 UBALD1 UBALD2 UBE3B VAMP4 VAT1 VEGFC VPS13C WDR59 WDSUB1 XPR1 XRRA1 XYLT1 YBEY ZBED11 ZBTB41 ZER1 ZNF141 ZNF319 ZNF516 ZNF593 ZNF664 ZNF883 ZP3 ZSWIM7

Column: mmc6.xlsx-RGC1-GeneName
Genes (294): ABHD10 ACKR3 ADA2 ADAMTS9 AGAP3 AKR1C1 ANAPC13 ANKFY1 ANKRD37 AP1AR APOL1 APOL2 ARHGAP23 ARHGEF12 ARL16 ARL17B ASIC2 ATP5ME BACC1 BLVRA BRD2 BTBD8 BTBD9 BTG3 C2CD2 C5 CANT1 CBX2 CCDC163 CCZ1 CCZ1B CD59 CD72 CDKAL1 CDKN2B CEP135 CFAP69 CHLSN CLSTN3 CNOT6L COMMD10 COX11 CREB3L2 CRIPT CRTAC1 CSK CYB5D2 CYP2D6 CYSRT1 DAZAP2 DDX42 DDX52 DERL2 DGKB DGUOK DIRAS2 DMRTA1 DNAJA1 DNAJC15 DPM2 DYNC1I1 DYNC2I2 E2F3 ECE1 EGFL7 EIF5A EME1 ESPN ESR2 EXOC3 EXOC8 EYA3 FAM120AOS FAM149A FAM168B FAM184B FAM89A FLII FOXK2 FRA10AC1 G3BP2 GATC GATM GGA3 GLRX GNA12 GNPTG GPR150 GPR171 GPRC5C GSTP1 GSTT1 H1-0 HDAC5 HELZ HGS HLA-A HLA-B HLA-DMA HLA-DRB1 HOXA1 HPF1 HSD17B12 HSPA1B IAPP IFI35 IGFBPL1 IL18BP ILK IQGAP1 ITGB3BP JMJD7-PLA2G4B KAZALD1 KCNIP4 KIAA0513 KNL1 KNOP1 KSR1 KYAT3 LAMB1 LFNG LIAT1 LRAT LRRC37A LRRC37A2 LTAP1 LY6G5C MAN2C1 MAP2K6 MARK3 METTL1 MGMT MGST3 MINAR1 MIX23 MMP24OS MMP28 MOK MPHOSPH6 MPP3 MRPL39 MRPS21 MSI2 MTHFS MYF6 NAPRT NCAPH2 NCKAP5 NDUFAF8 NEK3 NEU3 NF1 NFIB NKD2 NOMO1 NPLOC4 NPTX1 NQO2 NR1H3 NR3C2 NRARP NRG4 NUDT14 NUP85 NXN NXPH1 PCOLCE2 PCSK6 PDZD8 PGBDF PILRB PIPOX PLD2 POMZP3 PPIL3 PPP1R17 PPP2R2C PPT1 PSMD12 PTGES PTPRD PXK QSOX2 RAB11FIP4 RALGPS1 RAPGEF2 RASA4B RASD1 RBFOX3 RBM23 RCC1L RD3 RDM1 RHBDF2 RNF168 RPL12 RPS10 RPS26 RTL10 SAPCD2 SAR1A SARDH SCRN2 SERHL2 SERPINF1 SGCA SGSH SIRAL2 SIRT7 SLC25A1 SLC25A27 SLC25A51 SLC43A3 SLC50A1 SLX9 SMDT1 SNAP29 SNAPC3 SNU13 SNX25 SOCS3 SOX13 SPA17 SPATA20 SPNS2 SPP1 SPSB1 SPSB2 SRA1 SRCIN1 SREBF1 SRP68 SRR SRSF10 STK32B STKLD1 STXBP5L SURF1 SYCE1L SYT13 SYT2 TAX1BP3 TCAP TEKT2 TEN1 TENT4A THG1L THNSL2 TIMM10 TIMP2 TLE4 TLK1 TMBIM1 TMEM106A TMEM106C TMEM179B TMEM44 TMEM80 TMEM9 TRIM21 TRIM23 TRIM68 TSPAN2 TSTD1 TTC32 TTF2 TTLL6 TUBGCP4 TULP4 UBA6 UBALD1 UBALD2 UBE3B VAMP4 VAT1 VEGFC VPS13C WDR59 WDSUB1 XPR1 XRRA1 XYLT1 YBEY ZBED11 ZBTB41 ZER1 ZNF141 ZNF319 ZNF516 ZNF593 ZNF664 ZNF883 ZP3 ZSWIM7

Column: mmc6.xlsx-RGC2-Gene
Genes (99): ABCA2 ABCE1 ACSF2 ADA2 ADD3 AHR ANXA5 ARHGAP19 ASIC2 ATP5ME C17orf67 CACNG7 CCZ1 CCZ1B CD74 CDKN2AIP CLDND2 CLEC4A CNOT6L COMMD8 CYBC1 CYTH1 DNAAF1 DNAJA1 DNAJC15 DNASE1L3 DPP6 EIF4ENIF1 EIF5A ENDOV EPHB4 EXOC4 FAM184B FAM81B FASN FBF1 FOXK2 FRMD3 GALK1 GRK4 GSN IGFBPL1 IRF2 KCNV2 KLK12 MEIOC MGST3 MRPS24 MSX2 NCAPG2 NHERF2 NPY5R NUDT14 NXPH1 PCSK5 PDLIM4 PER1 PGM2 PHF20L1 PPP1R12C PPP1R17 PPP1R42 PRRG2 PSIP1 PSMD11 RANGRF RBFOX3 RETREG1 RILP RNF167 RNF213 RPRML RPS26 RSAD1 RTCB SEPTIN7 SHBG SLC12A9 SLC17A7 SORBS2 SP1 TAFA2 THAP2 TK1 TLE6 TMEM130 TMEM268 TMEM88 TMT1A TSR1 TSTD1 TVP23C UGCG USP33 USP6 WSCD1 ZNF462 ZNF530 ZNF596

Column: mmc6.xlsx-RGC2-GeneName
Genes (102): ABCA2 ABCE1 ACSF2 ADA2 ADD3 AHR ANXA5 ARHGAP19 ASIC2 ATP5ME C17orf67 CACNG7 CCL5 CCZ1 CCZ1B CD74 CDKN2AIP CLDND2 CLEC4A CNOT6L COMMD8 CYBC1 CYTH1 DNAAF1 DNAJA1 DNAJC15 DNASE1L3 DPP6 EIF4ENIF1 EIF5A ENDOV EPHB4 EXOC4 FAM184B FAM81B FASN FBF1 FOXK2 FRMD3 GALK1 GRK4 GSN GSTT1 IGFBPL1 IRF2 KCNV2 KLK12 MEIOC MGST3 MRPS24 MSX2 NCAPG2 NHERF2 NPY5R NUDT14 NXPH1 PCSK5 PDLIM4 PER1 PGM2 PHF20L1 PPP1R12C PPP1R17 PPP1R42 PRRG2 PSIP1 PSMD11 RANGRF RBFOX3 RETREG1 RILP RNF167 RNF213 RPRML RPS26 RSAD1 RTCB SEPTIN7 SHBG SLC12A9 SLC17A7 SORBS2 SP1 SRCIN1 TAFA2 THAP2 TK1 TLE6 TMEM130 TMEM268 TMEM88 TMT1A TSR1 TSTD1 TVP23C UGCG USP33 USP6 WSCD1 ZNF462 ZNF530 ZNF596

Column: mmc6.xlsx-RGC3-Gene
Genes (99): ABHD16A ACOX1 ADA2 AEBP2 ASPSCR1 ATF6B ATP5ME AVEN BIRC5 BMP2K BORA BRCA1 BTBD9 CASP3 CCDC57 CCNA2 CCT6B CCZ1B CENPX CNOT6L CREBL2 CREG1 CRK DENND2B DNAJA1 DNAJC15 EIF5A ELOVL6 EXOSC2 FAM184B FDXR FGF2 GIP HLA-A HLA-DMA HLA-DRB1 HOXB8 HPGD KIAA1958 KIF19 KLF3 LAMB1 LDLRAD4 LIAT1 MAMDC4 MED20 MGARP MGAT5B MNT MSTO1 MYO1D NAGLU NCAPD3 NOC4L NRF1 PAPPA PATZ1 PCDH10 PDE6B PITRM1 PPP1R9B PPP2R2C QRICH2 RAB20 RASD1 RPS10 RPS26 RPTOR SAPCD2 SCPEP1 SHMT1 SIRAL2 SLC25A1 SMDT1 SNF8 SRP72 SURF1 TCAP TEFM THRA TK1 TLCD3A TMEM176A TMEM176B TRIM65 TSPAN2 TSTD1 TUBA1A UBA6 UBE2N USP36 UVSSA VAMP2 XRRA1 ZBTB14 ZNF18 ZNF287 ZNF853 ZSWIM7

Column: mmc6.xlsx-RGC3-GeneName
Genes (102): ABHD16A ACOX1 ADA2 AEBP2 ASPSCR1 ATF6B ATP5ME AVEN BIRC5 BMP2K BORA BRCA1 BTBD9 CASP3 CCDC57 CCNA2 CCT6B CCZ1B CNOT6L CREBL2 CREG1 CRK DENND2B DNAJA1 DNAJC15 EIF5A ELOVL6 EXOSC2 FAM184B FDXR FGF2 GIP GSTT1 HLA-A HLA-DMA HLA-DRB1 HOXB8 HPGD KIAA1958 KIF19 KLF3 LAMB1 LDLRAD4 LIAT1 MAMDC4 MED20 MGARP MGAT5B MNT MSTO1 MYO1D NAGLU NCAPD3 NOC4L NRF1 PAPPA PATZ1 PCDH10 PCGF2 PDE6B PITRM1 PPP1R9B PPP2R2C QRICH2 RAB20 RASD1 RPS10 RPS26 RPTOR SAPCD2 SCPEP1 SHMT1 SIRAL2 SLC25A1 SMDT1 SNF8 SRCIN1 SRP72 SURF1 TCAP TEFM THRA TK1 TLCD3A TMEM176A TMEM176B TRIM65 TSPAN2 TSTD1 TUBA1A UBA6 UBE2N USP36 UVSSA VAMP2 XRRA1 ZBTB14 ZNF18 ZNF287 ZNF853 ZNHIT3 ZSWIM7

Column: mmc6.xlsx-Photoreceptors-Gene
Genes (119): ABHD15 ABI3 ACAA2 ACOX1 ACSF2 ACTG1 ADH6 AKAP1 ALOX15 ANKRD40 ARHGDIA ASPSCR1 ASS1 ATP1B2 AURKB BICD2 BRIP1 C1QBP CACNG7 CAMKK1 CCDC171 CCDC40 CIDEA CXCL3 CYTL1 DEF6 DNAI2 DNAJA1 DOK7 EEA1 EIF4A3 EIF5A ELOVL5 ETFRF1 FAM117A FAM171A2 FAM184B FZD2 GCNT1 GNA13 GTF2H4 HLA-C HLA-DQB1 HLA-DRB1 HOXB2 INAFM1 INTS2 ITGA3 KANK2 KIAA0753 KPNA2 KRABD2 KRT15 KRTAP17-1 KRTAP4-1 LRRC26 MEIOC MGAT4D MGAT5B MOCOS MYADML2 NFE2 NOL11 NOTUM P2RX5 PDE6G PGCKA1 PHOSPHO1 PHYH PITPNM3 PLCD3 PLXDC1 POLN PRIMPOL PRKCA RAB37 REEP6 RNF135 RPS26 SAXO5 SELENOV SFXN4 SGSM2 SH3TC1 SHBG SIAH3 SLC16A11 SLC26A11 SLC5A10 SMAD7 SOX4 SPARCL1 SPATA13 SPRYD3 SRP68 SRSF1 STARD3 SUPT3H TAC3 TAC4 TEKT3 TGIF1 THBS2 TMEFF1 TMEM102 TMEM200C TMEM38B TOM1L2 TRIM47 TUBB6 UBB UFSP2 USP36 USP43 WDR81 ZNF222 ZNF347 ZNF594 ZNF830

Column: mmc6.xlsx-Photoreceptors-GeneName
Genes (124): ABHD15 ABI3 ACAA2 ACOX1 ACSF2 ACTG1 ADH6 AKAP1 ALOX15 ANKRD40 ARHGAP23 ARHGDIA ASPSCR1 ASS1 ATP1B2 AURKB BICD2 BRIP1 C17orf100 C17orf78 C1QBP CACNG7 CAMKK1 CCDC171 CCDC40 CIDEA CXCL3 CYTL1 DEF6 DNAI2 DNAJA1 DOK7 EEA1 EIF4A3 EIF5A ELOVL5 ETFRF1 FAM117A FAM171A2 FAM184B FZD2 GCNT1 GNA13 GSTT1 GTF2H4 H2BC17 HLA-C HLA-DQB1 HLA-DRB1 HOXB2 INAFM1 INTS2 ITGA3 KANK2 KIAA0753 KPNA2 KRABD2 KRT15 KRTAP17-1 KRTAP4-1 LRRC26 MEIOC MGAT5B MOCOS MRPL45 MYADML2 NFE2 NOL11 NOTUM P2RX5 PDE6G PGCKA1 PHOSPHO1 PHYH PITPNM3 PLCD3 PLXDC1 POLN PRIMPOL PRKCA RAB37 REEP6 RNF135 RPS26 SAXO5 SELENOV SFXN4 SGSM2 SH3TC1 SHBG SIAH3 SLC16A11 SLC26A11 SLC5A10 SMAD7 SOX4 SPARCL1 SPATA13 SPRYD3 SRP68 SRSF1 STARD3 SUPT3H TAC3 TAC4 TEKT3 TGIF1 THBS2 TMEFF1 TMEM102 TMEM200C TMEM38B TOM1L2 TRIM47 TUBB6 UBB UFSP2 USP36 USP43 WDR81 ZNF222 ZNF347 ZNF594 ZNF830

Column: mmc6.xlsx-Interneurons-Gene
Genes (155): ADAM8 AFAP1 ANGPTL1 ANKRD37 ANO5 APOH ARHGAP8 ARRB1 ATP5ME BOD1L1 C12orf42 C1QBP C1QTNF7 C8orf58 CARNS1 CBX8 CCDC182 CCDC63 CCNO CCR7 CCT6B CD300A CFAP184 CNTNAP3 COIL COL22A1 CSMD1 CTSF CXCL11 DCTN3 DDHD2 DHX58 DNAJA1 DNAJA4 DRD1 DYDC2 ECM2 EFCAB5 EGR2 EIF5A ELP5 ENGASE EPN3 ESM1 EVC FAM153A FAM169A FAM184B FAM241A FAM78B FBXW7 FGFBP2 GABARAP GALNT18 GALR2 GARNL3 GP1BA GRIN1 HAND1 HLA-C HLF HOXB4 HOXB7 HOXD8 IL33 IL40 INPP4B ITGB4 JPT1 KANK4 KCNK1 KCNQ3 KDR KLHL3 KRT16 LMTK1 LRRC37A MAP2K6 MED11 MEOX1 MGST3 MRPL58 MYADML2 MYH10 NACA2 NAPRT NDFIP1 NDST3 NEUROD2 NKX3-1 NLRP14 NPTX1 NT5C3B NWD2 PCDHGA9 PDE2A PDE8B PHC2 PHF23 PINX1 PRAC2 PRR5 PRRC1 PSMB6 PTGES3L PVALEF RAP1GAP2 RASGRF2 RASL11A RBIS REN RFPL4B RNF222 RPS26 RSPO2 SEC24B SENP3 SHBG SHISA6 SIRT7 SKAP1 SLC25A19 SLFN13 SMG6 SOCS3 SOX15 SPACA3 SPATA45 SPEM2 SPRYD3 STAC2 TADA2B TBX3 TBX5 TIMM10 TIMP2 TLR6 TMEM131L TMEM192 TMEM26 TMEM271 TMEM38B TNFSF15 TNIP2 TOP2A TSTD1 TXK UBA6 UNC13D USP18 WFIKKN2 XPA YBX2 ZDHHC11B ZSWIM7

Column: mmc6.xlsx-Interneurons-GeneName
Genes (157): ADAM8 AFAP1 ANGPTL1 ANKRD37 ANO5 APOH ARHGAP8 ARRB1 ATP5ME BOD1L1 C12orf42 C1QBP C1QTNF7 C8orf58 CARNS1 CBX8 CCDC182 CCDC63 CCL5 CCNO CCR7 CCT6B CD300A CFAP184 CNTNAP3 COIL COL22A1 CSMD1 CTSF CXCL11 DCTN3 DDHD2 DHX58 DNAJA1 DNAJA4 DRD1 DYDC2 ECM2 EFCAB5 EGR2 EIF5A ELP5 ENGASE EPN3 ESM1 EVC FAM153A FAM169A FAM184B FAM241A FAM78B FBXW7 FGFBP2 GABARAP GALNT18 GALR2 GARNL3 GP1BA GRIN1 GSTT1 HAND1 HLA-C HLF HOXB4 HOXB7 HOXD8 IL33 IL40 INPP4B ITGB4 JPT1 KANK4 KCNK1 KCNQ3 KDR KLHL3 KRT16 LMTK1 LRRC37A MAP2K6 MED11 MEOX1 MGST3 MRM1 MRPL58 MYADML2 MYH10 NACA2 NAPRT NDFIP1 NDST3 NEUROD2 NKX3-1 NLRP14 NPTX1 NT5C3B NWD2 PCDHGA9 PDE2A PDE8B PHC2 PHF23 PINX1 PRAC2 PRR5 PRRC1 PSMB6 PTGES3L PVALEF RAP1GAP2 RASGRF2 RASL11A RBIS REN RFPL4B RNF222 RPS26 RSPO2 SEC24B SENP3 SHBG SHISA6 SIRT7 SKAP1 SLC25A19 SLFN13 SMG6 SOCS3 SOX15 SPACA3 SPATA45 SPEM2 SPRYD3 STAC2 TADA2B TBX3 TBX5 TIMM10 TIMP2 TLR6 TMEM131L TMEM192 TMEM26 TMEM38B TNFSF15 TNIP2 TOP2A TSTD1 TXK UBA6 UNC13D USP18 WFIKKN2 XPA YBX2 ZDHHC11B ZSWIM7

Column: mmc6.xlsx-RPE-Gene
Genes (73): ABCB1 ADAMTS9 ADGRG6 AGBL4 ALKBH6 ANKRD54 C1RL CAMP CCDC69 CDYL2 CHST15 COL23A1 CREBL2 CRPPA DCST2 DNASE1 EDEM1 EID3 ERN2 FABP3 FAM53B FBXW12 FBXW4 FRAS1 GGT1 GPLD1 GRM2 HELT HPS6 HSF4 HTR5A IL5RA INSIG1 IQCC ITPKC IZUMO4 KLKB1 LIPH LRRC20 LRTM1 MCCC2 MCIDAS METTL2B MICAL3 MIOS MTMR12 NECAB2 NUP210 PITPNB PLEKHA1 PPP6R2 PTPRO RADIL RAI1 RETREG1 RGS11 RPS10 RPS26 RSPH14 SACK1B SERHL2 SGCD SNX24 ST6GAL1 STEAP1 SULT4A1 SYNPO2 TBC1D22A TEKTL1 TRABD2B TSPAN11 UMPS WDR37

Column: mmc6.xlsx-RPE-GeneName
Genes (74): ABCB1 ADAMTS9 ADGRG6 AGBL4 ALKBH6 ANKRD54 C1RL CAMP CCDC69 CDYL2 CHST15 COL23A1 CREBL2 CRPPA DCST2 DNASE1 EDEM1 EID3 ERN2 FABP3 FAM53B FBXW12 FBXW4 FRAS1 GGT1 GPLD1 GRM2 GSTT1 HELT HPS6 HSF4 HTR5A IL5RA INSIG1 IQCC ITPKC IZUMO4 KLKB1 LIPH LRRC20 LRTM1 MCCC2 MCIDAS METTL2B MICAL3 MIOS MTMR12 NECAB2 NUP210 PITPNB PLEKHA1 PPP6R2 PTPRO RADIL RAI1 RETREG1 RGS11 RPS10 RPS26 RSPH14 SACK1B SERHL2 SGCD SNX24 ST6GAL1 STEAP1 SULT4A1 SYNPO2 TBC1D22A TEKTL1 TRABD2B TSPAN11 UMPS WDR37

Column: mmc6.xlsx-Lens-Gene; mmc6.xlsx-Lens-GeneName
Genes (7): ARL4D ARPC2 BLVRB COX6B1 EMC6 MRPS26 RBMS1

Column: mmc6.xlsx-RPC1-Gene
Genes (440): ABHD10 ACKR3 ADA2 ADGB ADORA2B ADRM1 AGPAT1 AKAP10 ALDH1A3 ALDH7A1 AMOTL1 ANKRD31 ANKRD35 ANXA2R ANXA5 AOPEP AP2B1 ARHGAP24 ARL16 ARL17B ARL4A ARLN ATG10 ATP5ME ATP6V0E1 ATP6V0E2 ATP6V1G2 B4GALT5 BACH1 BACH2 BANP BIVM BTBD9 C14orf132 C16orf89 C17orf75 C1GALT1 C6orf62 C7orf57 CALM3 CAP1 CBR4 CCAR2 CCDC121 CCDC167 CCDC32 CCDC66 CCT8 CCZ1 CCZ1B CD59 CDH24 CDH6 CDKAL1 CDKN2AIP CENPN CENPO CENPU CFAP210 CFAP95 CFLAR CHPF2 CHURC1 CLEC18A CMPK2 CNN3 CNOT11 CNOT6L COL1A1 COX11 CRB2 CRLF1 CRYZ CSTB CYB561A3 CYP2U1 CYYR1 DAB2IP DAZAP1 DAZAP2 DCLRE1C DDIT4L DDX42 DDX60 DEPDC5 DEPP1 DHDH DHRS4 DMAP1 DNAH1 DNAH12 DNAJA1 DNAJC15 DNAJC16 DNPH1 DRC8 DUS4L DXO ECE2 EDF1 EFHB EHD3 EIF5A ELP5 ENDOV ENGASE EPHA4 ERCC4 ESR2 EXOC3 EYA3 EZR FAHD1 FAM168A FAM171A2 FAM184B FAM209B FAM229B FAM91A1 FBXO2 FEZ2 FOXK1 FOXK2 FOXRED1 FRA10AC1 FXYD5 FXYD7 G3BP2 GABRA2 GART GATD3 GATM GET1 GINS2 GIPC1 GLTP GLYR1 GM2A GOLGA8A GPR171 GRHL1 GRID2 GSKIP GSTM3 GSTM5 GSTO2 GTPBP1 GTPBP2 GUCY1A2 H2AC6 H6PD HBS1L HDAC10 HECTD1 HELQ HES2 HLA-A HLA-C HLA-DMA HLA-DPB1 HLA-DRB1 HMBOX1 HPS6 HSD17B12 HSPA1A HSPA1B ID2 IFIT1 IFITM2 IFITM3 IFNGR2 IL10RB IL18BP INPP5J INTS6 INTS9 IQCB1 ISCA1 ITGA2 ITGB3BP ITGB6 KCNIP2 KCNN2 KCNQ3 KCTD12 KLC3 KLF10 KLF11 KLHDC10 KLHDC4 KLHDC9 KLHL27 KYAT3 LAMB1 LASP1NB LCA5L LDAH LIAT1 LLGL1 LOC124902694 LRR1 LRRC34 LRRC37A2 LRRC69 LRRIQ3 LRRTM4 MACC1 MAPK1 MCC MCM3AP MDM4 MEAK7 METTL13 METTL27 MGLL MGMT MIDEAS MIS12 MIX23 MMP24OS MOSMO MPHOSPH6 MRGBP MRI1 MRPL10 MRPL17 MRPL39 MRPL43 MSH3 MSRA MTHFS MTMR14 MUTYH MVK MYH11 MYO1D MYO1F NAAA NAP1L4 NAPRT NBPF3 NDUFA10 NDUFS5 NDUFV3 NEK8 NGLY1 NLGN2 NME7 NMRAL1 NMRK1 NOMO1 NPIPB2 NR2F1 NRL NSA2 NSG1 NTPCR NUB1 NUDT14 NUDT2 NXT1 OSGEP OXNAD1 P4HA3 PACC1 PACRG PACS1 PDCD6IP PDGFC PDGFRA PDK2 PDLIM3 PDS5B PDZD8 PEA15 PGGT1B PHF5A PHYH PID1 PIGP PNRC2 POLR1D POMZP3 PPIL3 PRCP PRODH PRPF8 PSMD5 PSMD7 PTK2B PWWP2A PYROXD2 QDPR QKI RAD51AP1 RAD51C RAMP1 RASA3 RASGEF1B RBAK RBIS RBM23 REEP3 RFFL RGS10 RICTOR RNF168 RNF24 RNPC3 RPA3 RPL37A RPS10 RPS15 RPS26 RRP12 RRP7A RTL10 RWDD2B SAMM50 SAR1A SCARF1 SCIMP SCRN2 SCUBE2 SDC3 SELENOK SEMA4B SEPTIN2 SESN1 SETD9 SETMAR SGCD SH3BGR SIRAL2 SLC16A4 SLC25A1 SLC25A24 SLC25A51 SLC29A4 SLC35G5 SLFN12 SMDT1 SMIM11 SMIM43 SNCAIP SNRNP25 SNRPA1 SNX10 SOCS3 SOHLH2 SPATA13 SPATC1L SPG21 SPOCK2 SPSB2 SRA1 SREK1IP1 SRR SRSF10 STEAP2 STMP1 SULF2 SURF1 SVOP SYCE1L SYN3 SYNC TACC3 TADA2B TBC1D14 TEKT2 TEX14 TGM4 THNSL2 THUMPD3 TIGD4 TIMM10 TLCD3A TLK1 TMEM220 TMEM230 TMEM38B TMEM52 TMEM80 TMEM9 TMOD2 TRAPPC4 TRIM23 TRMT9B TRPT1 TSPAN15 TSTD1 TTC12 TTC23L TTC32 TUBE1 TUBGCP4 TULP4 TXNRD3 TYSND1 UBA6 UBALD2 UBB UBE3B UBIAD1 UBR7 UCP2 UNC13D UPK3BL1 USP6 USP7 VAMP4 VAT1 VKORC1 WDR25 WDR4 WFDC3 XKR9 XPNPEP3 XRRA1 YBEY ZKSCAN3 ZNF273 ZNF286A ZNF506 ZNF516 ZNF544 ZNF559 ZNF587 ZNF593 ZNF652 ZNF70 ZNF714 ZNF717 ZNF736 ZNF738 ZNF835 ZNF880 ZP3 ZSWIM7

Column: mmc6.xlsx-RPC1-GeneName
Genes (442): ABHD10 ACKR3 ADA2 ADGB ADORA2B ADRM1 AGPAT1 AKAP10 ALDH1A3 ALDH7A1 AMOTL1 ANKRD31 ANKRD35 ANXA2R ANXA5 AOPEP AP2B1 ARHGAP24 ARL16 ARL17B ARL4A ARLN ATG10 ATP5ME ATP6V0E1 ATP6V0E2 ATP6V1G2 B4GALT5 BACH1 BACH2 BANP BIVM BTBD9 C14orf132 C16orf89 C17orf75 C1GALT1 C6orf62 C7orf57 CALM3 CAP1 CBR4 CCAR2 CCDC121 CCDC163 CCDC167 CCDC32 CCDC66 CCT8 CCZ1 CCZ1B CD59 CDH24 CDH6 CDKAL1 CDKN2AIP CENPN CENPO CENPU CFAP210 CFAP95 CFLAR CHPF2 CHURC1 CLEC18A CMPK2 CNN3 CNOT11 CNOT6L COL1A1 COX11 CRB2 CRLF1 CRYZ CSTB CYB561A3 CYP2U1 CYYR1 DAB2IP DAZAP1 DAZAP2 DCLRE1C DDIT4L DDX42 DDX60 DEPDC5 DEPP1 DHDH DHRS4 DMAP1 DNAH1 DNAH12 DNAJA1 DNAJC15 DNAJC16 DNPH1 DRC8 DUS4L DXO ECE2 EDF1 EFHB EHD3 EIF5A ELP5 ENDOV ENGASE EPHA4 ERCC4 ESR2 EXOC3 EYA3 EZR FAHD1 FAM168A FAM171A2 FAM184B FAM209B FAM229B FAM91A1 FBXO2 FEZ2 FOXK1 FOXK2 FOXRED1 FRA10AC1 FXYD5 FXYD7 G3BP2 GABRA2 GART GATD3 GATM GET1 GINS2 GIPC1 GLTP GLYR1 GM2A GOLGA8A GPR171 GRHL1 GRID2 GSKIP GSTM3 GSTM5 GSTO2 GSTT1 GTPBP1 GTPBP2 GUCY1A2 H2AC6 H3C8 H6PD HBS1L HDAC10 HECTD1 HELQ HES2 HLA-A HLA-C HLA-DMA HLA-DPB1 HLA-DRB1 HMBOX1 HPS6 HSD17B12 HSPA1A HSPA1B ID2 IFIT1 IFITM2 IFITM3 IFNGR2 IL10RB IL18BP INPP5J INTS6 INTS9 IQCB1 ISCA1 ITGA2 ITGB3BP ITGB6 KCNIP2 KCNN2 KCNQ3 KCTD12 KLC3 KLF10 KLF11 KLHDC10 KLHDC4 KLHDC9 KLHL27 KYAT3 LAMB1 LASP1NB LCA5L LDAH LIAT1 LLGL1 LRR1 LRRC34 LRRC37A2 LRRC69 LRRIQ3 LRRTM4 MACC1 MAPK1 MCC MCM3AP MDM4 MEAK7 METTL13 METTL27 MGLL MGMT MIDEAS MIS12 MIX23 MMP24OS MOSMO MPHOSPH6 MRGBP MRI1 MRPL10 MRPL17 MRPL39 MRPL43 MSH3 MSRA MTHFS MTMR14 MUTYH MVK MYH11 MYO1D MYO1F NAAA NAP1L4 NAPRT NBPF3 NDUFA10 NDUFS5 NDUFV3 NEK8 NGLY1 NLGN2 NME7 NMRAL1 NMRK1 NOMO1 NR2F1 NRL NSA2 NSG1 NTPCR NUB1 NUDT14 NUDT2 NXT1 OSGEP OXNAD1 P4HA3 PACC1 PACRG PACS1 PDCD6IP PDGFC PDGFRA PDK2 PDLIM3 PDS5B PDZD8 PEA15 PGGT1B PHF5A PHYH PID1 PIGP PNRC2 POLR1D POMZP3 PPIL3 PRCP PRODH PRPF8 PSMD5 PSMD7 PTK2B PWWP2A PYROXD2 QDPR QKI RAD51AP1 RAD51C RAMP1 RASA3 RASGEF1B RBAK RBIS RBM23 RCC1L REEP3 RFFL RGS10 RICTOR RNF168 RNF24 RNPC3 RPA3 RPL37A RPS10 RPS15 RPS26 RRP12 RRP7A RTL10 RWDD2B SAMM50 SAR1A SCARF1 SCIMP SCRN2 SCUBE2 SDC3 SELENOK SEMA4B SESN1 SETD9 SETMAR SGCD SH3BGR SIRAL2 SLC16A4 SLC25A1 SLC25A24 SLC25A51 SLC29A4 SLC35G5 SLFN12 SMDT1 SMIM11 SMIM43 SNCAIP SNRNP25 SNRPA1 SNX10 SOCS3 SOHLH2 SPATA13 SPATC1L SPG21 SPOCK2 SPSB2 SRA1 SREK1IP1 SRR SRSF10 STEAP2 STMP1 SULF2 SURF1 SVOP SYCE1L SYN3 SYNC TACC3 TADA2B TBC1D14 TEKT2 TEX14 TGM4 THNSL2 THUMPD3 TIGD4 TIMM10 TLCD3A TLK1 TMEM220 TMEM230 TMEM38B TMEM52 TMEM80 TMEM9 TMOD2 TRAPPC4 TRIM23 TRMT9B TRPT1 TSPAN15 TSTD1 TTC12 TTC23L TTC32 TUBE1 TUBGCP4 TULP4 TXNRD3 TYSND1 UBA6 UBALD2 UBB UBE3B UBIAD1 UBR7 UCP2 UNC13D UPK3BL1 USP6 USP7 VAMP4 VAT1 VKORC1 WDR25 WDR4 WFDC3 XKR9 XPNPEP3 XRRA1 YBEY ZKSCAN3 ZNF273 ZNF286A ZNF506 ZNF516 ZNF544 ZNF559 ZNF587 ZNF593 ZNF652 ZNF70 ZNF714 ZNF717 ZNF736 ZNF738 ZNF835 ZNF880 ZNHIT3 ZP3 ZSWIM7

Column: mmc6.xlsx-RPC2-Gene
Genes (169): ABHD10 ACKR3 ACYP2 ADAMTS13 AFF3 AIPL1 ALDH7A1 APOD ARL17B ASIC3 ATP5ME BAIAP2L2 BEND4 BKGD BTBD9 C10orf143 C5orf58 CACNG4 CARD14 CCDC3 CCDC66 CCT8 CCZ1 CCZ1B CEP72 CFAP53 CGNL1 CHRNB1 CLIC4 CNNM1 CNOT6L COA8 COPS8 CRB2 CYB5A DAZAP2 DCST2 DHFR DMAC1 DNAJA1 EFHB EFTUD2 EIF5A ELOVL1 ELP5 ENTREP1 ESPNL ESR2 EXOC3 EYA3 FAM184B FGF17 FGFBP2 FN3KRP FRS2 GAD1 GMPR GPLD1 GPR171 HDHD3 HLA-C HLA-DMA HLA-DRB1 HPDL HRAS HRH3 HSPA5 IFITM3 IRAK1BP1 KCNA2 KTI12 LKAAEAR1 LOC124902694 LPP LRAT LRRC27 LRRN4CL LYL1 MIGA1 MIX23 MRPL43 MSX1 NACA2 NAPRT NBPF3 NET1 NKAIN2 NLK NMRAL1 NOL11 NSRP1 NUP85 OMG PACC1 PAQR9 PDS5A PDZD8 PEX12 PFAS PHYH PLXDC1 PMF1-BGLAP PNRC2 PPIL3 PRELP PRRG4 PRSS12 PSMB9 PTGER4 PTGR1 PTPRCAP QRICH2 RBIS RHOBTB2 RNF150 RPS10 RPS18 RPS26 RSU1 SAXO4 SEC14L6 SELENOM SEMA6D SERPINF1 SHANK3 SHLD1 SIDT2 SIRAL2 SLC16A13 SLC25A1 SMDT1 SMG6 SMIM43 SOD3 SRSF10 STAT3 SULF2 SYCP3 TCEA3 TCERG1L TIMM10 TM4SF1 TM4SF18 TMEM130 TMEM191C TMEM38B TMEM9 TNC TOPBP1 TPST2 TRABD TRIM23 TSKU TSTD1 TUT7 UBA6 USP6 VPS53 VTN WNT3A XRRA1 ZCCHC24 ZDHHC11B ZNF141 ZNF678 ZNF772 ZP3 ZSWIM4 ZSWIM7

Column: mmc6.xlsx-RPC2-GeneName
Genes (175): ABHD10 ACKR3 ACYP2 ADAMTS13 AFF3 AIPL1 ALDH7A1 APOD ARL17B ASIC3 ATP5ME BAIAP2L2 BEND4 BKGD BTBD9 C10orf143 C5orf58 CACNG4 CARD14 CCDC163 CCDC3 CCDC66 CCT8 CCZ1 CCZ1B CEP72 CFAP53 CGNL1 CHRNB1 CLIC4 CNNM1 CNOT6L COA8 COPS8 CRB2 CYB5A DAZAP2 DCST2 DDX52 DHFR DMAC1 DNAJA1 EFHB EFTUD2 EIF5A ELOVL1 ELP5 ENTREP1 ESPNL ESR2 EXOC3 EYA3 FAM184B FGF17 FGFBP2 FN3KRP FRS2 GAD1 GMPR GPLD1 GPR171 GSTT1 HDHD3 HLA-C HLA-DMA HLA-DRB1 HPDL HRAS HRH3 HSPA5 IFITM3 IRAK1BP1 KCNA2 KTI12 LKAAEAR1 LPP LRAT LRRC27 LRRN4CL LYL1 MIGA1 MIX23 MMP28 MRPL43 MSX1 NACA2 NAPRT NBPF3 NCBP3 NET1 NKAIN2 NLK NMRAL1 NOL11 NSRP1 NUP85 OMG PACC1 PAQR9 PDS5A PDZD8 PEX12 PFAS PHYH PLXDC1 PMF1-BGLAP PNRC2 PPIL3 PRELP PRRG4 PRSS12 PSMB9 PTGER4 PTGR1 PTPRCAP QRICH2 RBIS RHOBTB2 RNF150 RPS10 RPS18 RPS26 RSU1 SAXO4 SEC14L6 SELENOM SEMA6D SERPINF1 SHANK3 SHLD1 SIDT2 SIRAL2 SLC16A13 SLC25A1 SMDT1 SMG6 SMIM43 SOD3 SRCIN1 SRSF10 STAT3 SULF2 SYCP3 TCEA3 TCERG1L TIMM10 TM4SF1 TM4SF18 TMEM130 TMEM191C TMEM38B TMEM9 TNC TOPBP1 TPST2 TRABD TRIM23 TSKU TSTD1 TUT7 UBA6 UBXN6 USP6 VPS53 VTN WNT3A XRRA1 ZCCHC24 ZDHHC11B ZNF141 ZNF678 ZNF772 ZP3 ZSWIM4 ZSWIM7

Column: mmc6.xlsx-RPC3-Gene
Genes (149): ABHD10 ACKR3 ADA2 ANXA5 ARHGEF12 ATP5ME BARD1 BCL2L11 BMAL1 BOD1L1 C17orf75 C6orf62 CAMK2N2 CAVIN3 CBS CCZ1 CCZ1B CDH8 CFAP90 CFAP97 CHDH CIMAP1B CLIP4 CNOT6L CPNE2 CPNE4 CTNS CTTN DAZAP2 DNAJA1 EIF5A EIF5AL1 ENGASE ENTREP3 ERAL1 ESR2 EYA3 FAM117A FAM184B FOXRED1 FRA10AC1 GFY GJA1 GNB1L GOLM1 GP1BA GPR171 GRAMD2B H1-0 HLA-A HLA-B HLA-C HLA-DMA HLA-DQB1 HLA-DRB1 HOXB1 HPS1 HS2ST1 HS3ST3A1 HSD17B12 IFITM2 IFITM3 IFT25 IGSF10 KAT7 KCNIP3 KNOP1 LAMB1 LASP1NB LDLRAD4 MAMDC4 MDK MIX23 MYO1C NDOR1 NEUROD2 NMRAL1 NPIPB2 NPTX1 NQO2 NSUN7 NUP50 OPTN OSBPL7 P2RX5 P4HA3 PACC1 PDZD8 PKNOX2 PNRC2 POMZP3 PPIL3 PPP1R9B PRSS27 PTPRD RARRES2 RBM22 ROM1 RPL19 RPP38 RPS26 RTL10 RWDD2B SDK2 SEPTIN7 SLC1A1 SLC25A1 SLC25A24 SLC25A35 SMDT1 SNRNP48 SORCS3 SPMIP6 SRSF10 STAC SUSD2 TBC1D9 TECTA TEX12 THYN1 TIMM10 TLK1 TMEM132E TMEM141 TMEM176B TMEM38B TMEM80 TMEM9 TMEM97 TRIM23 TSPAN18 TSTD1 TTK UBA6 UNC13B USP20 USP43 VCL WFIKKN1 WFS1 XRRA1 YAP1 ZBED4 ZNF232 ZNF286A ZNF516 ZNF593 ZPR1 ZSWIM7

Column: mmc6.xlsx-RPC3-GeneName
Genes (150): ABHD10 ACKR3 ADA2 ANXA5 ARHGEF12 ATP5ME BARD1 BCL2L11 BMAL1 BOD1L1 C17orf75 C6orf62 CAMK2N2 CAVIN3 CBS CCZ1 CCZ1B CDH8 CFAP90 CFAP97 CHDH CIMAP1B CLIP4 CNOT6L CPNE2 CPNE4 CTNS CTTN DAZAP2 DNAJA1 EIF5A EIF5AL1 ENGASE ENTREP3 ERAL1 ESR2 EYA3 FAM117A FAM184B FOXRED1 FRA10AC1 GFY GJA1 GNB1L GOLM1 GP1BA GPR171 GRAMD2B GSTT1 H1-0 HLA-A HLA-B HLA-C HLA-DMA HLA-DQB1 HLA-DRB1 HOXB1 HPS1 HS2ST1 HS3ST3A1 HSD17B12 IFITM2 IFITM3 IFT25 IGSF10 KAT7 KCNIP3 KNOP1 LAMB1 LASP1NB LDLRAD4 MAMDC4 MDK MIX23 MYO1C NDOR1 NEUROD2 NMRAL1 NPTX1 NQO2 NSUN7 NUP50 OPTN OSBPL7 P2RX5 P4HA3 PACC1 PDZD8 PKNOX2 PNRC2 POMZP3 PPIL3 PPP1R9B PRSS27 PTPRD RARRES2 RBM22 ROM1 RPL19 RPP38 RPS26 RTL10 RWDD2B SDK2 SEPTIN7 SLC1A1 SLC25A1 SLC25A24 SLC25A35 SMDT1 SNRNP48 SORCS3 SPMIP6 SRCIN1 SRSF10 STAC SUSD2 TBC1D9 TECTA TEX12 THYN1 TIMM10 TLK1 TMEM132E TMEM141 TMEM176B TMEM38B TMEM80 TMEM9 TMEM97 TRIM23 TSPAN18 TSTD1 TTK UBA6 UNC13B USP20 USP43 VCL WFIKKN1 WFS1 XRRA1 YAP1 ZBED4 ZNF232 ZNF286A ZNF516 ZNF593 ZPR1 ZSWIM7

Column: mmc6.xlsx-RPC4-Gene
Genes (225): ABTB3 ACKR3 ACTN2 ACVRL1 ADA2 ADAM8 ADAP2 ADH4 ADIPOQ ADPRH ADRB1 AIPL1 AMTN ANKRD34B APOL3 ARG1 ARL16 ATAD2B ATG16L1 ATP13A4 ATP5ME BCL6 BUD31 C3orf70 CAMK1G CBX8 CCDC40 CCL2 CCL7 CCNJL CCZ1 CCZ1B CD2 CD300E CDKL4 CEP295NL CHAD CHMP6 CHRNB1 CIMAP1B CLOCK CLPSL1 CNN3 CNOT6L COL18A1 CPB1 CSF2RB CXCL16 CYP21A2 DAW1 DAZAP2 DHX33 DLX3 DLX4 DNAJA1 DNMT3L DNTT DOC2B DYDC1 EIF5A ELP5 ENPEP ERLN ETV5 FAM162B FAM184B FAM20A FBP2 FBXL20 FBXO39 FBXW10 FGFRL1 FOXL2 GAST GBP7 GCGR GFI1B GLIPR2 GPR171 GPR35 GRIN2C GRM1 GSDMA H3C13 HAVCR2 HEXD HHIPL2 HIVEP2 HLA-A HLA-C HLA-DMA HOXB7 HOXB9 HSF2BP IFITM2 IGSF9B INPP5B KRT14 KRT33B KRTAP3-1 KYAT3 LCN15 LGALS9C LIAT1 LIPC LMNB1 LOC124902694 LRRC45 MAB21L3 MAGI2 MALRD1 MAP10 MARVELD1 MB MED28 MFSD11 MIX23 MMRN1 MRPL10 MRPL43 MYH13 MYH3 MYH8 MYRIP NHERF4 NICOL1 NOG NPY5R PCDHA13 PCDHGA10 PCDHGB6 PDHB PGR PHYH PI4KA PIK3CB PLAAT5 PLCXD2 PLEKHA7 PNRC2 PPIL3 PPM1E PRF1 PSMD12 PSORS1C1 RAI1 RASGEF1C RPL19 RPS10 RPS26 RWDD2B SAG SAXO1 SCCPDH SCIMP SCIN SCN11A SEC24B SELP SEPTIN2 SERPINC1 SHB SIAH2 SIRAL2 SKIL SLC19A2 SLC22A14 SLC25A1 SLC25A18 SLC2A9 SLC47A2 SMDT1 SNCB SPNS2 SRR STK32B STPG2 SUMO4 SUSD5 SVIL SYNGR2 TCN2 TFF1 THEMIS TIMD4 TIMM10 TLR4 TLR5 TMEM132E TMEM171 TMEM38B TMEM82 TMEM9 TP53I13 TPPP TRAPPC4 TRIM23 TRIM60 TRIML2 TRIOBP TRPM2 TSTD1 TTLL6 UBA6 UBE3B UNC45B UPK3B USH1G UTP15 VAMP4 WDR17 WDR64 WFS1 WNK2 WRAP53 YBEY ZC2HC1B ZC3H11A ZCCHC4 ZNF280A ZNF384 ZNF721 ZNF830 ZNF860 ZP3

Column: mmc6.xlsx-RPC4-GeneName
Genes (230): ABTB3 ACKR3 ACTN2 ACVRL1 ADA2 ADAM8 ADAP2 ADH4 ADIPOQ ADPRH ADRB1 AIPL1 AMTN ANKRD34B APOL3 ARG1 ARL16 ATAD2B ATG16L1 ATP13A4 ATP5ME BCL6 BUD31 C17orf78 C3orf70 CAMK1G CBX8 CCDC40 CCL2 CCL7 CCNJL CCZ1 CCZ1B CD2 CD300E CDKL4 CHAD CHMP6 CHRNB1 CIMAP1B CLOCK CLPSL1 CNN3 CNOT6L COL18A1 CPB1 CSF2RB CXCL16 CYP21A2 DAW1 DAZAP2 DHX33 DLX3 DLX4 DNAJA1 DNMT3L DNTT DOC2B DYDC1 EIF5A ELP5 ENPEP ERLN ETV5 FAM162B FAM184B FAM20A FBP2 FBXL20 FBXO39 FBXW10 FGFRL1 FOXL2 GAST GBP7 GCGR GFI1B GJA5 GLIPR2 GPR171 GPR35 GRIN2C GRM1 GSDMA GSTT1 H3C13 H3C2 HAVCR2 HEXD HHIPL2 HIVEP2 HLA-A HLA-C HLA-DMA HOXB7 HOXB9 HSF2BP IFITM2 IGSF9B INPP5B KRT14 KRT33B KRTAP3-1 KYAT3 LCN15 LGALS9C LIAT1 LIPC LMNB1 LRRC45 MAB21L3 MAGI2 MALRD1 MAP10 MARVELD1 MB MED28 MFSD11 MIX23 MMRN1 MRPL10 MRPL43 MYH13 MYH3 MYH8 MYO19 MYRIP NCBP3 NHERF4 NICOL1 NOG NPY5R PCDHA13 PCDHGA10 PCDHGB6 PDHB PGR PHYH PI4KA PIK3CB PLAAT5 PLCXD2 PLEKHA7 PNRC2 PPIL3 PPM1E PRF1 PSMD12 PSORS1C1 RAI1 RASGEF1C RPL19 RPS10 RPS26 RWDD2B SAG SAXO1 SCCPDH SCIMP SCIN SCN11A SDIM1 SEC24B SELP SERPINC1 SHB SIAH2 SIRAL2 SKIL SLC19A2 SLC22A14 SLC25A1 SLC25A18 SLC2A9 SLC47A2 SMDT1 SNCB SPNS2 SRR STK32B STPG2 SUMO4 SUSD5 SVIL SYNGR2 TBC1D7 TCN2 TFF1 THEMIS TIMD4 TIMM10 TLR4 TLR5 TMEM132E TMEM171 TMEM38B TMEM82 TMEM9 TP53I13 TPPP TRAPPC4 TRIM23 TRIM60 TRIML2 TRIOBP TRPM2 TSTD1 TTLL6 UBA6 UBE3B UNC45B UPK3B USH1G UTP15 VAMP4 WDR17 WDR64 WFS1 WNK2 WRAP53 YBEY ZC2HC1B ZC3H11A ZCCHC4 ZNF280A ZNF384 ZNF721 ZNF830 ZNF860 ZP3
